Paper: PMC8934554
Gene lists read by software from the paper's tables and supplementary files (Rummagene). Names were converted to human gene symbols, whatever the organism studied; row order is not kept.

Column: tvst-11-3-16.nxml--Cytokine
Caption: serum arginase-1 (both levels and activity), Iba-1, GLUT5, and TSPO (all P < 0.01) (**Table 3**)  Correlation of Serum Cytokines With HRS Number, Serum Arginase-1, Iba-1, GLUT5, and TSPOCXCL10CCL4IL-1βIL-6TNF-αMCP-1IL-8IL-2CD40RANTES
Genes (7): CCL2 CCL4 CCL5 CD40 CXCL10 IL2 IL6
